Paper: PMC12674019
Source: Rummagene, which extracts columns of genes from supplementary tables. Genes are given as human symbols even where the study used another organism, and not in the table's order.

Column: mmc1.docx-5-Concept_1; mmc1.docx-5-Line
Genes (19): PSMD1, RPS28, RPS29, RPS18, RPS27, RPS26, RPS16, RPS17, RPS13, RPS20, RPS15, HTR1E, RPS24, RPS25, RPS19, FAU, RPS5, RPS21, RPS23
